Paper: PMC9728612
Gene lists read by software from the paper's tables and supplementary files (Rummagene). Names were converted to human gene symbols, whatever the organism studied; row order is not kept.

Column: Table2.xls-Foglio1-IT_Genes_included_in_NGS_Ion_Torrent_PGM_panel
Genes (27): ETV6, VWF, MPL, ANKRD26, NBEAL2, GP9, CYCS, THPO, GATA1, GFI1B, ABCG5, MYH9, WAS, FLII, FYB1, HOXA11, ITGB3, RUNX1, RBM8A, ITGA2B, TUBB1, ACTN1, SRC, GP1BB, ABCG8, FLNA, GP1BA

Column: Table1.xlsx-Sheet1-Gene
Genes (20): ABCG8, ANKRD26, MYH9, GP1BA, CYCS, ITGA2B, VWF, ETV6, GNE, GP1BB, WAS, PTPRJ, SLFN14, SRC, MPL, NBEAL2, FLNA, ACTN1, RUNX1, ITGB3
